Gene lists read by software from the paper's tables and supplementary files (Rummagene). Names were converted to human gene symbols, whatever the organism studied; row order is not kept.

Genes (13): SMG6 CEP128 ASH1L GPSM1 UBE2E3 IL12B PRKCQ GRIN2A NOS2 REL OCA2 ADAMTS17 ERAP1
Column: srep43953.nxml--Locus
Caption: meta-analysis including both diseases (rs755374, P = 7.54E-07; ORGCA = 1.19, ORTAK = 1.50; **Table 1**)  Suggestive shared signals (P < 1E-04) between giant cell arteritis and Takayasu’s arteritis outside the HLA regionPIL12BGRIN2AGPSM1NOS2LOC105373782ASH1LRELSMG6IntergenicPRKCQERAP1ADAMTS17UBE2E3CEP128

Paper: PMC5344032
